Paper: PMC9353708
Gene lists read by software from the paper's tables and supplementary files (Rummagene). Names were converted to human gene symbols, whatever the organism studied; row order is not kept.

Column: fgene-13-837343.nxml--Expression_Change
Caption: tumors, circ-ZNF609 also acted as a sponge of microRNAs in nontumor diseases (Figure 3; **Table 2**)  Mechanism of circ-ZNF609 in other human diseasesAKT1 ap-AKT/VEGFCOL1AKT3ENO1JNK/p38MAPKMETRNMEF2ALFNG
Genes (6): ELF2 ETV1 FOXM1 HK2 HRAS SP1

Column: fgene-13-837343.nxml--Targeted_Genes
Genes (10): CDK6 E2F1 E2F6 FOXP4 GLI1 GLI2 GNB2 PLK1 SIRT7 STMN1

Column: fgene-13-837343.nxml--Targeted_genes
Genes (6): AKT1 AKT3 ENO1 LFNG MEF2A METRN
